Paper: PMC11853540
Gene lists read by software from the paper's tables and supplementary files (Rummagene). Names were converted to human gene symbols, whatever the organism studied; row order is not kept.

Column: 12951_2025_3152_MOESM8_ESM.docx-1-Gene_mouse
Genes (8): ARG1 CCR7 CD86 GAPDH GFAP IL10 MAP2 SLAMF9
